Paper: PMC10307919
Source: Rummagene, which extracts columns of genes from supplementary tables. Genes are given as human symbols even where the study used another organism, and not in the table's order.

Column: DataSheet1.docx-0-Gene
Caption: Click here for additional data file
Genes (10): CD7, PFN1, RPS8, FYN, KLRB1, FCER1G, PABPC1, CALM1, ACTG1, LDB2

Column: DataSheet1.docx-1-KLRC1
Caption: Click here for additional data file
Genes (39): KLRF1, GNLY, SH2D1B, PTPN22, CD160, IFITM1, SH2D1A, PRKCH, PTPRCAP, APOBEC3G, CCL4, CTSW, KLRB1, IL2RB, TYROBP, PVRIG, RAC2, GLIPR2, CST7, MATK, PRF1, FGR, CD247, CD69, LAT2, PTPRC, CD7, GIMAP7, TARP, FCER1G, GZMK, NKG7, LCP1, SAMD3, KRT86, NCAM1, GZMA, TXK, LDB2

Column: DataSheet1.docx-1-HCST
Caption: Click here for additional data file
Genes (39): AOAH, TTN, GZMB, TC2N, CD96, ETS1, RPS15A, ALOX5AP, EVI2B, PYHIN1, IPCEF1, ARHGDIB, RUNX3, CCL3, RPS27A, IL2RG, DOK2, ADGRG1, RPS27, PREX1, CLEC2B, CCL5, LBH, WIPF1, PFN1, STK17A, IFITM2, RPS29, AKNA, SLC2A3, FOSB, GSTP1, DUSP2, BTG1, SLFN5, DOCK10, RPS14, TMSB4X, RPL41

Column: DataSheet1.docx-1-RPS11
Caption: Click here for additional data file
Genes (38): PABPC1, RPL19, RPL18A, RPL34, RPS19, FYN, TMA7, RPL26, TMSB10, RPLP1, MS4A1, PPP1R12A, JUNB, RPL18, IER2, B2M, MYL12A, STK17B, RPLP2, GADD45B, CYTH4, EOMES, ACTG1, CCND2, FOS, TPT1, CD52, HLA-B, RPL23A, RPS18, RPS23, FGD3, RPS3, KLRD1, CNN2, RPS9, SH3BGRL3, ID2

Column: DataSheet1.docx-1-RPSA
Caption: Click here for additional data file
Genes (38): JUND, CRIP1, ABCB1, RPL10, RPS24, DNAJB1, RPS15, RPS4X, RPS2, NR4A2, RPL13, RPS6, TXNIP, RPL7A, JUN, GATA3, RPL3, ITGB2, DDX5, CALM1, RPS8, HSPA1A, NFKBIA, DUSP1, SH2D2A, IQGAP1, RPL30, FAU, PLEK, RPS3A, RPS25, GMFG, H3-3B, RPL6, CELF2, RPL35A, GNG2, FYB1
